Paper: PMC10575785
Source: Rummagene, which extracts columns of genes from supplementary tables. Genes are given as human symbols even where the study used another organism, and not in the table's order.

Column: 41380_2023_Article_2005.nxml--a_PGC_GWAS_of_Common_SNPs_76_755_cases_and_243_649_controls_ref20; 41380_2023_Article_2005.nxml--Unnamed_1
Caption: significant after conservative multiple testing correction in the rare variant study described below (Table **1a, b**)  Prioritized schizophrenia genes from common and rare variant studiesEnsembl gene IDENSG00000112659ENSG00000140564ENSG00000183454ENSG00000224924ENSG00000065609ENSG00000105866ENSG00000197933
Genes (6): CUL9, FURIN, GRIN2A, SNAP91, SP4, ZNF823
